Paper: PMC3988584
Gene lists read by software from the paper's tables and supplementary files (Rummagene). Names were converted to human gene symbols, whatever the organism studied; row order is not kept.

Column: v1.xml-Table_1-Target_Protein
Genes (10): SQSTM1, CTSB, ATG7, FLNA, TUBB, ATG5, BECN1, MAP1LC3B, BAG3, ATG12
